Paper: PMC8024252
Source: Rummagene, which extracts columns of genes from supplementary tables. Genes are given as human symbols even where the study used another organism, and not in the table's order.

Column: 41419_2021_3647_MOESM2_ESM.xlsx-Table_1_The_expression_of_p53-Table_1_The_expression_of_p53_target_genes_after_p53_activation_and_MLL3_knockdown
Caption: cDNA synthesis kit (Vazyme). The resulted cDNA was then assayed with quantitative PCR (BIO-RAD CFX**3**)  Supplemental Tables
Genes (47): ABHD4, ADRA2A, AEN, APOBEC3C, AREG, BAK1, BBC3, BHLHE40, BLOC1S2, BTG2, CCN2, CDKN1A, CMBL, CMTM3, DGKA, DRAM1, E2F7, EPHA2, EPS8L2, FBXW7, GADD45A, GDF15, GRHL3, IER5, LATS2, LRATD2, LRP1, MAFF, MDM2, MFSD2A, NINJ1, PARD6G, PHLDA3, PLK3, PRDM1, PTP4A1, RNF19B, RRM2B, SERPINE1, SERTAD1, SESN2, SULF2, TP53I3, TSKU, WNT7A, ZMAT3, ZNF79

Column: 41419_2021_3647_MOESM2_ESM.xlsx-Table_2_Differential_expressio-Table_2_Differential_expression_genes_between_control_and_siMLL3_cells
Caption: cDNA synthesis kit (Vazyme). The resulted cDNA was then assayed with quantitative PCR (BIO-RAD CFX**3**)  Supplemental Tables
Genes (324): AARD, ABAT, ABLIM1, ADAM12, ADAM19, ADAMTS1, ADAMTS15, ADAMTS16, ADAMTS6, ADAMTS8, ADORA1, ADTRP, ALDH3B1, ALPL, ALPP, ANKRD13A, ANOS1, ANXA10, AOC3, APOL3, AR, ARHGAP18, ARHGAP5, ARL5B, ARL6IP5, ASB9, ATP13A2, ATPSCKMT, ATRNL1, AZIN2, BATF3, BCAR3, BCL7A, BMP4, BMP5, BNIP3, BRINP1, C4orf46, C6orf132, CA2, CACNA1G, CADPS2, CAVIN2, CCDC78, CCN2, CD274, CD70, CDC40, CHN1, CHST14, CLBA1, CLCN4, CLDN4, CMKLR2, CNTN1, COL27A1, COL4A1, COL4A2, COL6A2, COLGALT1, CORO2B, COX18, CPPED1, CRMP1, CSPG4, CSRP3, CTSB, CYB5A, CYFIP2, CYP24A1, DCAF12L1, DCAF12L2, DCLK1, DDIT3, DEPP1, DHDH, DNMBP, DORIP1, DPYSL5, DRD1, DUSP2, DUSP7, EDA, EDN2, EEPD1, EGR1, EIF4EBP2, ELAVL2, ELMO3, EMC10, EML6, ENPP4, EPB41L1, EPHA6, EPHB1, EPS8, ERGIC2, ETV4, F8, FADS1, FAM110D, FAM131B, FAM167A, FAP, FAXC, FAXDC2, FBN1, FBXO2, FBXO32, FGF1, FN1, FOXD1, FRMD4A, GANAB, GASK1B, GLIPR1, GLRX, GNB3, GPC5, GPRC5C, GSDMD, H3C1, HABP4, HCN2, HEBP1, HEMK2, HHAT, HNMT, HOMER2, HOXA7, HPCAL4, HPSE, HS6ST2, HSPB3, ID1, ID2, ID3, IER2, IGF1R, IGSF9B, IL17RB, ILDR2, INHBA, INIP, INPP5D, IQCE, ITGA5, ITGA7, KCNA2, KCNB1, KCNJ8, KCNMA1, KIF5C, KLHL5, KPNA4, LAMA1, LAMC2, LAPTM5, LCORL, LEF1, LETM2, LIG4, LIMK1, LMO1, LPCAT1, LPL, LRRC27, LTBP1, LY96, MAGEB17, MAMLD1, MAP3K7CL, MBD2, MBNL2, MGLL, MICAL2, MITF, MRPL45, MTX1, MYBL1, MYBL2, MYD88, MYH9, MYO7B, NAALAD2, NAV3, NFASC, NFIB, NGFR, NPAS1, NRN1, NTM, NYNRIN, OSBP2, P4HB, PARM1, PDE5A, PDLIM5, PDZD2, PEX2, PIGL, PIK3CB, PKP2, PLAC8, PLCE1, PLD1, PLEKHA7, PLEKHG4B, PLXND1, PNMA2, PNP, PODXL, PODXL2, PRKCSH, PRRT3, PRSS33, PSMG4, PTCH1, PTGER2, PTH2, RABGGTA, RAET1E, RASA3, RCAN2, RCN3, RETREG1, RFTN1, RGL1, RGS16, RGS9, RPS6KA5, RUSC1, RWDD2A, SALL2, SALL4, SAMD11, SCG5, SCN4B, SEMA3A, SERPINB1, SGK1, SH3GL2, SHOC1, SHOC2, SHROOM3, SLC15A3, SLC16A8, SLC17A5, SLC22A4, SLC25A48, SLC27A2, SLC2A10, SLC2A3, SLC2A4, SLC37A4, SLC40A1, SLC44A1, SLC4A8, SMAD6, SMIM10, SNCG, SORL1, SPHK1, SPMIP9, SPOCK1, SPRY2, SPX, STARD8, STK39, STOM, SYN2, SYNE1, SYPL2, SYT11, SYTL3, SYTL5, TAGLN, TBC1D32, TBX10, TCEAL2, TDRP, TGFBI, TMEM117, TMEM154, TMEM176A, TMEM176B, TMEM255A, TMEM37, TMEM67, TMEM88, TMEM9B, TMPRSS3, TMSB15A, TNC, TNS3, TP53INP1, TPM4, TRDMT1, TRIB1, TRIM29, TRIML2, TRMT44, TSPAN11, TXNIP, UCN, UPK1A, UPRT, USH1G, USP51, VAMP8, VEGFC, VWA5A, WFDC3, WNK4, WSCD1, XDH, XYLT1, YBX2, ZDBF2, ZDHHC23, ZFP36L1, ZNF12, ZNF572, ZRANB3

Column: 41419_2021_3647_MOESM2_ESM.xlsx-Table_4_migration-related_DEGs-Table_4_DEGs_related_with_cell_migration_after_MLL3_knockdown
Caption: cDNA synthesis kit (Vazyme). The resulted cDNA was then assayed with quantitative PCR (BIO-RAD CFX**3**)  Supplemental Tables
Genes (72): ADAM12, ADAM19, ADAMTS1, ADORA1, ADTRP, ANOS1, AOC3, ARHGAP5, BMP4, BMP5, CD274, CLDN4, CNTN1, COL6A2, CORO2B, CSPG4, CYFIP2, DCLK1, DRD1, EDA, ELMO3, EMC10, EPHB1, EPS8, FAP, FBN1, FGF1, FN1, GPC5, HOXA7, HPSE, ID1, IGF1R, IGSF9B, INPP5D, ITGA5, ITGA7, LAMA1, LAMC2, LEF1, LIMK1, MITF, MYH9, NAV3, NFASC, NTM, P4HB, PDLIM5, PDZD2, PIK3CB, PKP2, PLEKHA7, PLXND1, PODXL, SEMA3A, SGK1, SLC16A8, SMAD6, SORL1, SPHK1, SPOCK1, SPRY2, STARD8, TGFBI, TMSB15A, TNC, TNS3, TP53INP1, TPM4, TRIB1, TRIM29, VEGFC
